Paper: PMC7908796
Source: Rummagene, which extracts columns of genes from supplementary tables. Genes are given as human symbols even where the study used another organism, and not in the table's order.

Column: 13148_2021_1034_MOESM1_ESM.docx-0-Gene_name
Caption: HBEC lines to DNA damaging carcinogens is epigenetically driven based on the requirement for DNMT**1**  Additional file 1: Supplemental Methods, Tables, and Figures
Genes (28): IGFBP2, IRF6, FAM110A, ALDH3A1, HAS3, GAL3ST4, CYGB, FCGRT, CC2D2A, SUSD6, FLI1, GSTM1, COL16A1, DKK3, FRMD6, FAM131A, NSG1, EVA1A, KRT19, GRB7, KIAA1217, ARHGEF10, CSPG4, HS3ST1, AUTS2, CHRNB1, CDC42EP5, ARHGDIB

Column: 13148_2021_1034_MOESM1_ESM.docx-0-Gene_name_1
Caption: HBEC lines to DNA damaging carcinogens is epigenetically driven based on the requirement for DNMT**1**  Additional file 1: Supplemental Methods, Tables, and Figures
Genes (27): TNFRSF6B, PAK6, TACSTD2, SDR42E1, NDRG4, SPOCK1, NCOR2, SGK1, TSPAN9, ZNF529, MYLK, PLTP, TMEM40, SLIT3, RAI1, SSTR2, PPP1R13L, NUAK1, SOX15, SEMA3F, PSTPIP2, ROBO3, PCSK9, ZNF532, SLC27A3, P3H2, MGAT1

Column: 13148_2021_1034_MOESM1_ESM.docx-1-Gene_name
Caption: HBEC lines to DNA damaging carcinogens is epigenetically driven based on the requirement for DNMT**1**  Additional file 1: Supplemental Methods, Tables, and Figures
Genes (39): CELSR3, DSG3, GJB5, INPP4B, COL17A1, ANKRD22, EHF, FAR2, EVPL, EXTL3, CLDN23, ADGRG1, GSN, ITGB6, ARTN, EPN3, GALNT6, CLSTN1, HMBOX1, GNA15, GBP6, CLDN7, ARHGEF16, ELMO3, AGR2, ITGB4, CBLC, GPX2, IL1B, CTSK, FGFBP1, CCDC92, GDF15, CYFIP1, DQX1, BCL6, GRHL2, AFAP1L2, ADGRF1

Column: 13148_2021_1034_MOESM1_ESM.docx-1-Gene_name_1
Caption: HBEC lines to DNA damaging carcinogens is epigenetically driven based on the requirement for DNMT**1**  Additional file 1: Supplemental Methods, Tables, and Figures
Genes (38): PAQR7, RAB7A, RNASE7, SPDEF, KIAA1671, PROM2, PTK6, S100A14, STAP2, LMTK3, NCK2, SLC20A2, PADI3, PAK1, LCOR, KRT15, PRICKLE2, KRTCAP3, TANC1, SEMA4A, NDST1, PER2, VAMP8, ZNF605, CDC50B, SVIL, PRSS8, PLEKHA4, KRT6A, SH3BGRL3, SYTL1, KRT23, KRT6B, RTKN, RAB25, SULF1, TAGLN, KRT5

Column: 13148_2021_1034_MOESM1_ESM.docx-2-Gene_name
Caption: HBEC lines to DNA damaging carcinogens is epigenetically driven based on the requirement for DNMT**1**  Additional file 1: Supplemental Methods, Tables, and Figures
Genes (9): HBP1, ABCB6, ANXA3, H1-0, ANGPTL4, ARPC1B, PIMREG, CTSV, JUP

Column: 13148_2021_1034_MOESM1_ESM.docx-2-Gene_name_1
Caption: HBEC lines to DNA damaging carcinogens is epigenetically driven based on the requirement for DNMT**1**  Additional file 1: Supplemental Methods, Tables, and Figures
Genes (9): ZNF470, TP53INP1, LARP6, TPM1, POPDC3, SERTAD2, ZSCAN21, MARVELD2, MAD2L2

Column: 13148_2021_1034_MOESM1_ESM.docx-3-Gene_name
Caption: HBEC lines to DNA damaging carcinogens is epigenetically driven based on the requirement for DNMT**1**  Additional file 1: Supplemental Methods, Tables, and Figures
Genes (37): ADIRF, ALDOC, ARHGEF35, CLMB, AKR1B10, ANXA8L1, SOWAHC, ALDH1A3, CDK6, ARHGAP22, MAP3K7CL, ADRB2, ANXA1, ALDH7A1, ADTRP, ARHGEF5, ARRDC4, ABRACL, CELSR2, CA12, ARID5B, CALD1, ABLIM1, ACTA2, FAM241B, ARHGEF3, ANKRD33, CDH13, CKMT1A, CCND2, BLCAP, CD70, ADAMTS1, CDH3, C1orf116, ADM, CDH1

Column: 13148_2021_1034_MOESM1_ESM.docx-3-Gene_name_1
Caption: HBEC lines to DNA damaging carcinogens is epigenetically driven based on the requirement for DNMT**1**  Additional file 1: Supplemental Methods, Tables, and Figures
Genes (37): GJA1, FBN2, PCED1B, CSTA, FST, CYP1B1, COL7A1, DUSP22, DSC3, CYBRD1, ELF1, FLRT2, FEZ1, FOXA2, GSDME, FSCN1, FOLR3, FOXQ1, CTNNBIP1, CPE, FAP, CSF2, CKMT1B, GALNT5, CNTNAP2, LRATD2, CLIP4, FKBP11, CTDSPL, CUX2, FCRLA, GPR68, DLL1, DST, FAT2, FADS1, CYYR1

Column: 13148_2021_1034_MOESM1_ESM.docx-4-Gene_name
Caption: HBEC lines to DNA damaging carcinogens is epigenetically driven based on the requirement for DNMT**1**  Additional file 1: Supplemental Methods, Tables, and Figures
Genes (35): KRT6C, GPX3, KCNK1, JAM3, IFI27, INPP5D, LCN2, LOX, IGFBP7, IL20RB, HSD17B8, LIMA1, NHSL3, LPAR5, KRT14, HCLS1, GSTP1, GPSM2, KANK4, ADGRL2, LAMB3, IRX4, KRT17, KRT7, LITAF, KRT16, GPR87, GRAMD2B, JAKMIP2, IL1A, HES2, LAMA3, MACROH2A2, IGFBP3, LIPG

Column: 13148_2021_1034_MOESM1_ESM.docx-4-Gene_name_1
Caption: HBEC lines to DNA damaging carcinogens is epigenetically driven based on the requirement for DNMT**1**  Additional file 1: Supplemental Methods, Tables, and Figures
Genes (36): PIK3IP1, MAL2, PALLD, NHLH2, LRRC8A, NFE2L2, PCSK9, PDPN, PAFAH1B3, RAB32, NET1, PPP1R3C, PRSS23, LTBP2, PRRG2, PYCARD, MTSS1, NUPR1, NT5E, MLLT11, MX1, MATN2, MN1, PTGER4, PKP1, PTPRM, PROCR, NDRG1, MT1A, NRBP2, PLCH2, MMP1, NAPRT, MAPK13, LPXN, CAVIN3

Column: 13148_2021_1034_MOESM1_ESM.docx-5-Gene_name
Caption: HBEC lines to DNA damaging carcinogens is epigenetically driven based on the requirement for DNMT**1**  Additional file 1: Supplemental Methods, Tables, and Figures
Genes (34): SLC9A1, SLC47A2, RAB38, S100A16, S100P, SERPINB7, SQLE, SIRPA, SERPINB2, SERPINE1, SCG5, SERPINB13, ST14, SEMA3C, SNCA, RNF145, SPOCD1, SOCS2, ARHGAP32, SOX7, SAMD9, SERPINB5, RHOD, SDK2, SPATS2L, SERPINE2, SLC7A5, SNAI2, SFRP1, SH3D19, S100A2, SH2D3A, SPARC, SLC2A3

Column: 13148_2021_1034_MOESM1_ESM.docx-5-Gene_name_1
Caption: HBEC lines to DNA damaging carcinogens is epigenetically driven based on the requirement for DNMT**1**  Additional file 1: Supplemental Methods, Tables, and Figures
Genes (31): TMC6, UCN2, WARS1, TNS3, TRIM22, VIM, YPEL5, TXNIP, ZNF738, TNFSF10, CFAP251, THBS2, ZNF219, TINAGL1, ZSCAN18, TMEM158, VSNL1, ZBED2, TPD52L1, ZNF83, TMEM154, TP63, ZNF395, VEGFC, TICAM2, SULF2, TNC, ZMIZ1, STAT4, XDH, UBE2E2

Column: 13148_2021_1034_MOESM1_ESM.docx-6-Gene
Caption: HBEC lines to DNA damaging carcinogens is epigenetically driven based on the requirement for DNMT**1**  Additional file 1: Supplemental Methods, Tables, and Figures
Genes (38): AKR1C1, RAB25, PRDX5, USP33, ITGB6, TMEM245, DHCR7, CELSR1, NUP62CL, MST1R, FYB1, CLMB, PLXNB1, MCC, FEZ1, ABCB6, KIAA0753, SURF2, CHML, MICALL1, PELI1, RNASE7, LPXN, DAB2IP, CDKL3, CTSH, SOCS6, SLC38A5, NLN, MAPKAPK3, SNAI2, ACLY, CTNNBIP1, ABTB3, CEBPG, CYP27B1, TOMM40L, SLC37A1

Column: 13148_2021_1034_MOESM1_ESM.docx-6-Gene_1
Caption: HBEC lines to DNA damaging carcinogens is epigenetically driven based on the requirement for DNMT**1**  Additional file 1: Supplemental Methods, Tables, and Figures
Genes (38): SYK, MDFI, ANKRD27, MOB3B, ALDH7A1, KLRC4, GJB3, ELMO3, BLCAP, BNC1, STYK1, POLI, SERPINF1, EPHA1, SESN3, KRT14, AMOTL2, HBEGF, ABCG1, CEP170B, MYCBPAP, PWP2, EPB41L4A, SH3YL1, OCIAD2, LTB, APP, ANKRD28, DQX1, IL27RA, RNF128, TMPRSS4, PPP1R26, MGAT4A, PKP1, BACE1, ASPM, ARPC1B

Column: 13148_2021_1034_MOESM1_ESM.docx-6-Gene_2
Caption: HBEC lines to DNA damaging carcinogens is epigenetically driven based on the requirement for DNMT**1**  Additional file 1: Supplemental Methods, Tables, and Figures
Genes (38): DUOX1, NMRK1, CA2, FBXO2, CALM1, EPHB4, CHMP4C, FNBP1L, EZH2, GPD2, CD1D, CDC42BPA, FASN, CDH1, FAM117A, TIGAR, GPX2, FBXO5, CKMT1A, CEP15, EPSTI1, CLDN7, ENTPD3, FLRT2, GLUL, ADGRG1, COL16A1, CYFIP1, CCNG2, DUSP5, CRIPT, FXYD3, SACK1A, EXPH5, LURAP1, GRK5, CBR4, GJB5

Column: 13148_2021_1034_MOESM1_ESM.docx-7-Gene
Caption: HBEC lines to DNA damaging carcinogens is epigenetically driven based on the requirement for DNMT**1**  Additional file 1: Supplemental Methods, Tables, and Figures
Genes (38): MALL, LIPG, PTGFRN, MIS12, TMT1A, OSBPL10, LOXL3, NHSL1, NDRG1, HSPA4L, IGSF9, IFI44L, PAK6, IFIH1, ADGRL2, PBXIP1, HBP1, KLRC3, GSTO2, KIF18A, MAPK13, PPP1R3C, LIMA1, MAP2K1, PLAU, PHLDA1, MSRB2, TESMIN, NCOA1, LSR, SLC66A1, NDUFB2, KCNJ15, PTGS2, NDFIP2, NBL1, NPDC1, LRRC8C

Column: 13148_2021_1034_MOESM1_ESM.docx-7-Gene_1
Caption: HBEC lines to DNA damaging carcinogens is epigenetically driven based on the requirement for DNMT**1**  Additional file 1: Supplemental Methods, Tables, and Figures
Genes (37): SCD, SNX1, SH2D3A, ARID3B, SLC37A2, AMPD3, SERPINB8, UGCG, ABI3BP, TMC6, RUNX2, AP1M2, ZSCAN18, TMEM54, APLP2, AIFM2, RPS6KA1, NECTIN1, PTPN3, ANKRD50, SSC4D, VDR, ADRB2, SOCS2, SHROOM2, VSNL1, ASMTL, SPHK1, SYT1, ROS1, TMTC2, ATP6V1G1, ARL3, UST, TTC32, ZNF462, ANXA10

Column: 13148_2021_1034_MOESM1_ESM.docx-7-Gene_2
Caption: HBEC lines to DNA damaging carcinogens is epigenetically driven based on the requirement for DNMT**1**  Additional file 1: Supplemental Methods, Tables, and Figures
Genes (37): DHRS9, FAM110C, EVI2A, CD83, EYA1, FRMD4B, DSTN, TLCD3A, BEX2, EHD4, ABRACL, C8orf48, DLC1, FGF1, DHRS7, ELF2, SLC18B1, DNAJC7, ATP7A, EFEMP1, SACK1H, CD274, PHAF1, DIXDC1, CD99L2, CLEC2B, ERF, CEP76, L3HYPDH, FEM1B, FBXW7, CPA4, FAP, CAMP, CA14, BTN3A2, CORO2A

Column: 13148_2021_1034_MOESM1_ESM.docx-8-Gene
Caption: HBEC lines to DNA damaging carcinogens is epigenetically driven based on the requirement for DNMT**1**  Additional file 1: Supplemental Methods, Tables, and Figures
Genes (32): HLA-G, HTATIP2, MAB21L1, IL1RAP, HSD17B11, HS2ST1, HOOK1, IMPA2, LEPR, H1-0, MKI67, FZD8, GLOD4, GK, HOMER2, MND1, MYO10, TLNRD1, HCAR1, MRPL33, P3H1, MARVELD2, IL4R, JUP, MBNL2, PPIP5K1, IRX4, LETM2, GRAMD1C, MARVELD1, MPDZ, MMP9

Column: 13148_2021_1034_MOESM1_ESM.docx-8-Gene_1
Caption: HBEC lines to DNA damaging carcinogens is epigenetically driven based on the requirement for DNMT**1**  Additional file 1: Supplemental Methods, Tables, and Figures
Genes (33): ORMDL1, RLN1, RGS2, RNF145, NPL, PCNX1, PTPRF, PHF21A, QPCT, RB1CC1, LTO1, PTPN13, POU2F2, NEK2, PNKD, PBX2, RDH11, HACD1, RBBP8, S100A11, PHGDH, PHEX, PRDM2, PLEKHN1, PEG3, PHYH, PDIA3, PCDH7, PPARGC1B, PRKCE, PGRMC2, RHOBTB2, CDK14

Column: 13148_2021_1034_MOESM1_ESM.docx-8-Gene_2
Caption: HBEC lines to DNA damaging carcinogens is epigenetically driven based on the requirement for DNMT**1**  Additional file 1: Supplemental Methods, Tables, and Figures
Genes (33): TRIM4, TSPAN13, ZFP14, SLC16A3, TMEM14B, ZBTB20, SPRR1B, TIPARP, USP43, SLC1A3, SEC31B, THSD1, TMEM102, SESN1, TMCC3, TAGLN3, TREM2, SH3BGRL, TNFRSF10A, SNCA, VEGFC, SNX10, SERPINE2, SHPRH, SELENOW, TOMM34, WNT7A, UPF3B, TIGD7, SETBP1, SMO, ZNF608, SLAMF7

Column: 13148_2021_1034_MOESM1_ESM.docx-9-Gene
Caption: HBEC lines to DNA damaging carcinogens is epigenetically driven based on the requirement for DNMT**1**  Additional file 1: Supplemental Methods, Tables, and Figures
Genes (35): DNAH9, CHAT, AGBL4, C8orf74, FUT4, ADAMTS20, ARHGAP42, SHE, RECK, FOXL2, TRMU, BOLL, AJM1, PHAF1, STIM2, TOP3B, MESD, UBALD2, DCHS2, NUBP2, KCNV2, FBXW5, NECAB3, SLC12A5, ASPDH, GMEB2, MFHAS1, EXOC2, PPP3CB, LEMD2, BCCIP, KCNG3, COPE, PANX2, A1BG

Column: 13148_2021_1034_MOESM1_ESM.docx-9-Gene_1
Caption: HBEC lines to DNA damaging carcinogens is epigenetically driven based on the requirement for DNMT**1**  Additional file 1: Supplemental Methods, Tables, and Figures
Genes (31): GZF1, FOXRED2, IHO1, DMRT1, TESMIN, MAP10, COX5A, SLC47A1, RDH13, PRLHR, NIPAL2, FSD1, EHBP1, CHST2, ZIC5, WRAP73, PRDM16, KCNA2, ZIC4, SPACA1, PXDC1, ZNF358, REPIN1, PSD4, PGPEP1, TSSK6, SIM2, FAM217B, TMEM260, CCL11, ARHGDIG

Column: 13148_2021_1034_MOESM1_ESM.docx-9-Gene_2
Caption: HBEC lines to DNA damaging carcinogens is epigenetically driven based on the requirement for DNMT**1**  Additional file 1: Supplemental Methods, Tables, and Figures
Genes (38): ARSK, NPHS2, NLRP14, ACTL7B, THNSL1, TGIF1, ANTKMT, SSTR5, TRIML2, GPR78, POM121L12, POU4F2, MAPK15, CYP2E1, ANKRD30A, ZNF497, NELFB, BIRC7, NR2F1, RBP1, RAX2, NAT2, GRAMD1A, KLF17, NEFM, SLC26A6, RNF123, RFTN1, OPA3, GPR6, BMI1, ONECUT2, METTL26, CUX1, KLHL40, RPRM, GFER, FARP1

Column: 13148_2021_1034_MOESM1_ESM.docx-10-Gene
Caption: HBEC lines to DNA damaging carcinogens is epigenetically driven based on the requirement for DNMT**1**  Additional file 1: Supplemental Methods, Tables, and Figures
Genes (8): PAXX, ICA1, CHGA, GCSAML, NEK11, MEX3B, FGF12, KCNK18

Column: 13148_2021_1034_MOESM1_ESM.docx-10-Gene_1
Caption: HBEC lines to DNA damaging carcinogens is epigenetically driven based on the requirement for DNMT**1**  Additional file 1: Supplemental Methods, Tables, and Figures
Genes (9): IRF2BP1, NHLRC1, SPESP1, VPS28, PRR18, ROCK1, ZMYM2, SPEF1, SLC2A4RG

Column: 13148_2021_1034_MOESM1_ESM.docx-10-Gene_2
Caption: HBEC lines to DNA damaging carcinogens is epigenetically driven based on the requirement for DNMT**1**  Additional file 1: Supplemental Methods, Tables, and Figures
Genes (8): PROX1, SLC6A5, C14orf39, ASPHD1, VWC2, CHLSN, FANCI, ZNF135

Column: 13148_2021_1034_MOESM1_ESM.docx-11-Gene
Caption: HBEC lines to DNA damaging carcinogens is epigenetically driven based on the requirement for DNMT**1**  Additional file 1: Supplemental Methods, Tables, and Figures
Genes (10): GATA3, CYP2J2, ALK, GBX2, B3GNT5, BFSP1, EPHA10, ADM, ALDH1A2, CDH8

Column: 13148_2021_1034_MOESM1_ESM.docx-11-Gene_1
Caption: HBEC lines to DNA damaging carcinogens is epigenetically driven based on the requirement for DNMT**1**  Additional file 1: Supplemental Methods, Tables, and Figures
Genes (10): HOXA11, KCNG1, HOXA10, GPR83, INHBB, HES7, IL10RA, HOXA5, ICAM4, HBA1

Column: 13148_2021_1034_MOESM1_ESM.docx-11-Gene_2
Caption: HBEC lines to DNA damaging carcinogens is epigenetically driven based on the requirement for DNMT**1**  Additional file 1: Supplemental Methods, Tables, and Figures
Genes (10): NDRG1, MAB21L2, KCNH5, NCAM1, PCSK2, NETO1, NXPH2, MKKS, PDGFRA, LMO2

Column: 13148_2021_1034_MOESM1_ESM.docx-11-Gene_3
Caption: HBEC lines to DNA damaging carcinogens is epigenetically driven based on the requirement for DNMT**1**  Additional file 1: Supplemental Methods, Tables, and Figures
Genes (10): PPARG, RGMA, SFTPC, RET, POU3F2, PLCG2, SIM2, SFMBT2, SCRT1, SIX3

Column: 13148_2021_1034_MOESM1_ESM.docx-11-Gene_4
Caption: HBEC lines to DNA damaging carcinogens is epigenetically driven based on the requirement for DNMT**1**  Additional file 1: Supplemental Methods, Tables, and Figures
Genes (10): VSIG2, STXBP5L, WNK4, SOX9, UPB1, TAL1, SNCAIP, TP73, STXBP6, SNRPE
